Paper: PMC6395763
Gene lists read by software from the paper's tables and supplementary files (Rummagene). Names were converted to human gene symbols, whatever the organism studied; row order is not kept.

Column: 41598_2019_39582_MOESM4_ESM.xlsx-DEGs-Unnamed_1
Caption: understand functional characteristics of those genes. A total of 414 DEGs (log2 fold change ≥**3**)  Supplementary Table 3
Genes (248): GABRA4, WNK4, KCNK17, PNLIPRP3, SP7, C1QL1, CPA4, PSAPL1, KLK8, FAM163A, MT1B, KCNH5, FGF9, TMPRSS3, SSTR3, EPGN, CLRN3, MIXL1, TLX1, HOXC11, CDH3, KIRREL2, TFPI2, GARIN5B, FAM153A, GAL3ST2, H2BC18, KCNA4, IRX1, WWC1, MYRF, IL11, KLK7, TCF21, CLDN16, GABRP, GRB7, DCAF12L1, HAND1, HP, CBLN2, HOXC12, NHERF4, TBX5, MUC16, SHOX2, RPE65, SPRR2B, P2RX2, ANXA8, SERTM1, HOXC9, CST2, CHAC1, WFDC6, HOOK1, IGFL2, C1QL4, SLPI, OPN4, KRT8, NKX2-5, IGFBP1, RAET1E, CLDN1, HOXC13, SPRR2F, KRT18, IGSF9, WIF1, H2BC26, CALCA, FAM25C, IL20, ZIC1, NPHS1, NPFFR1, LRRN4, POU3F3, VTN, DCAF12L2, ISL2, ZIC4, ADAMTS20, MISP, SCGB2A2, AMER2, CXADR, TRH, LRRC31, CNTNAP4, ITLN2, LRRN1, REN, EMX1, UPK1B, ISL1, GNAT3, RFLNA, FOSB, EMX2, CYP2J2, OR4N2, BCHE, EPS8L1, FAM110C, SERPINB10, FRMD7, ZFP42, MMP27, NXPH2, CHODL, PTN, HOXC10, RXFP2, ARC, IL19, GREM1, DMRT3, EPCIP, MGARP, KCTD8, H3C10, ISM2, ILDR2, HOXB8, SDIM1, PRAC2, ALOX15, ACOD1, KLK10, WFDC8, ASPHD1, HOXA13, CXCL6, TBX15, RARRES1, PAX3, DCD, AADACL2, AGTR2, HAS1, PKHD1L1, MT1G, SGPP2, NKX2-8, RPRM, OR52N5, POU2AF2, PDZK1IP1, KLK11, HOXB13, SIM1, BNC1, LRP2, PRR9, SEC14L6, CACNG4, NPY2R, GALNT9, TNFSF14, LIF, VIPR2, MAPK15, IL6, H2BC9, IL1A, CRB2, MMP13, CLEC4F, AADACL4, WT1, IRX5, SLC6A15, UPK3B, ITLN1, CNTNAP2, BDKRB1, TNIP3, OPRK1, TCEAL6, CLEC4M, MSLN, CXCL1, PTPRZ1, DNAJC22, ASTN1, COX6B2, IDO1, KCNMB2, PDE10A, GFRAL, SEC14L4, STMN2, C2orf66, SLC28A3, HMX3, C4B, TMEM151A, AARD, IL2, NELL1, NKX3-2, CXCL8, CXCL5, TRIM71, TGM1, H2BC14, CBLN4, LRAT, ERICH5, BARX1, CGN, KRT19, RGS4, SERPINB2, NKX2-3, CARNS1, DSC3, MT1H, MAB21L2, KLK5, C4BPA, CLUL1, NR2F1, ANXA8L1, HS6ST3, SIAH3, ACSM3, IL1B, GATA5, IL22, BICDL1, CCL20, KNDC1, SYT4, UCP1, RGR, EPPIN, CA9, OR2B11, DPYS, C16orf89, MMP3, PRR15, SBK2, FLRT3, CCL11

Column: 41598_2019_39582_MOESM5_ESM.xlsx-Upregulated_genes_GWAS-DEGs_in_subcutaneous_and_omental_adipose_tissue_associated_seven_categories_of_GWAS_phenotypes
Caption: different categories. A detailed list of phenotypes and associations is presented in Supplementary Table **4**  Supplementary Table 4
Genes (54): LIF, GAL3ST2, HAS1, H2BC9, DSC3, CNTNAP2, GRB7, HP, TBX5, CXCL1, NKX2-3, CCL11, CCL20, ALOX15, ADAMTS20, C4B, TNFSF14, CST2, CRB2, ITLN2, CHAC1, KCTD8, SLC28A3, TBX15, CBLN4, GALNT9, SYT4, EMX2, ISM2, IL19, OR2B11, MYRF, IL6, CXCL5, SP7, UPK3B, CXCL8, POU2AF2, HOXC12, KCNH5, SCGB2A2, NELL1, HS6ST3, CXCL6, HOXC13, KCNK17, ITLN1, IL22, MAPK15, IL20, CLEC4M, AADACL4, RFLNA, PKHD1L1

Column: 41598_2019_39582_MOESM3_ESM.xlsx-Adipose-specific_genes_GWAS-Adipose-Specific_enhanced_genes_associated_with_four_categories_of_GWAS_phenotypes
Caption: The recent GWAS catalog of 71,4**2**  Supplementary Table 2
Genes (14): ANGPTL4, ITLN1, HAS1, PPARG, ALOX15, SLC19A3, LEP, LVRN, GPAM, UPK3B, CD36, FABP4, IL6, CD300LG

Column: 41598_2019_39582_MOESM7_ESM.xlsx-Sheet1-Unnamed_1
Caption: omental adipose tissue is shown by colored rectangles. Details in Supplementary Tables 5 and **6**  Supplementary Table 6
Genes (39): HOXB8, HOXC10, HOXD4, HOXC8, HOXD13, HOXA4, HOXB5, HOXB7, HOXB1, HOXA6, HOXD3, HOXA11, HOXD11, HOXB9, HOXA3, HOXC5, HOXC9, HOXA1, HOXD8, HOXD1, HOXB6, HOXB13, HOXB4, HOXC13, HOXA13, HOXA5, HOXC11, HOXA2, HOXB3, HOXB2, HOXD12, HOXD10, HOXD9, HOXC12, HOXC4, HOXA7, HOXA10, HOXC6, HOXA9

Column: 41598_2019_39582_MOESM2_ESM.xlsx-Unreported-Unnamed_2
Caption: Prior to initiating our workflow (Fig. **1**)  Supplementary Table 1
Genes (13): GYG2, GSC, THRSP, HAS1, CD300LG, MSLN, UPK3B, DEFB132, CSN1S1, SHOX, BTNL9, MT1A, SLC19A3

Column: 41598_2019_39582_MOESM2_ESM.xlsx-Subcutaneous-Unnamed_2
Caption: Prior to initiating our workflow (Fig. **1**)  Supplementary Table 1
Genes (24): DEFB132, LEP, CIDEC, SLC19A3, CSN1S1, SHOX, LIPE, ANGPTL4, PLIN1, CD36, CIDEA, PPARG, GYG2, CD300LG, RBP7, THRSP, GPAM, GPD1, TNMD, LGALS12, GSC, FABP4, PLIN4, ADIPOQ

Column: 41598_2019_39582_MOESM2_ESM.xlsx-Omental-Unnamed_2
Caption: Prior to initiating our workflow (Fig. **1**)  Supplementary Table 1
Genes (28): DEFB132, CSN1S1, IL6, CD300LG, GPD1, CIDEA, LGALS12, LIPE, BTNL9, HAS1, RBP7, CD36, CIDEC, ALOX15, LEP, MSLN, SOCS3, SLC19A3, PLIN1, ADIPOQ, PTX3, UPK3B, GPAM, TNMD, FABP4, PPARG, MT1A, GYG2
